Paper: PMC6296228
Gene lists read by software from the paper's tables and supplementary files (Rummagene). Names were converted to human gene symbols, whatever the organism studied; row order is not kept.

Column: NIHMS1510309-supplement-6.xlsx-Cluster_Centroids-UID; NIHMS1510309-supplement-6.xlsx-Cluster_Centroids-UID_1
Caption: top 50 MarkerFinder genes per cell population (n = 1,869) (Supplementary Tables E2 and **E4**)
Genes (744): ABCC4, ABCG2, ABHD15, ABI3, ACSM3, ACTG1, ACTN1, ACY3, ADA, ADAM28, ADD2, ADRA2A, AEBP1, AFF3, AGPS, AHSP, AIF1, AK5, AKAP12, AKAP19, AKR1B1, AKR1C1, ALDH1A1, ALDH2, ALOX12, ALOX5AP, AMD1, ANGPT1, ANGPT2, ANK1, ANKRD28, ANXA1, ANXA2, ANXA3, AOX1, APBB2, APLP2, APOC1, APOE, APP, AQP3, AREG, ARHGAP6, ARL4C, ARMH1, ARPP21, ASF1B, ATF7IP2, ATP1A3, ATP5IF1, ATP5ME, ATP6V0A2, AVP, AZU1, B2M, B3GNT2, BACE2, BACH2, BAHCC1, BCL11A, BCL2, BCL7A, BEX1, BEX2, BEX3, BEX5, BIN1, BIN2, BLK, BLNK, BLVRB, BMP3, BST2, BTG1, BTG2, C12orf75, C1QTNF4, CA1, CALD1, CALHM6, CALR, CAMK1, CAMLG, CAPG, CAPN2, CAPSL, CARHSP1, CASP3, CAT, CAVIN1, CAVIN2, CCDC112, CCDC191, CCDC50, CCDC69, CCDC81, CCL5, CCN2, CCNA2, CCND3, CD160, CD164, CD19, CD2, CD200, CD247, CD27, CD33, CD34, CD36, CD37, CD3D, CD3E, CD3G, CD40LG, CD5, CD52, CD53, CD6, CD63, CD68, CD70, CD72, CD74, CD79A, CD79B, CD82, CD8A, CD8B, CD9, CD99, CDC25B, CDCA5, CDHR3, CDKN2A, CDKN2D, CEBPA, CEBPD, CEBPE, CEP55, CFAP119, CFAP73, CFD, CHLSN, CHPT1, CISD1, CKB, CLC, CLDN10, CLEC11A, CLEC12A, CLEC14A, CLEC1B, CLEC4A, CLEC4C, CLEC9A, CLMB, CLNK, CLSPN, CLU, CMTM5, CMTM7, CMTM8, CNRIP1, COMMD6, COMTD1, CORO1A, COTL1, CPA3, CPPED1, CRHBP, CRIP1, CSF1, CSF1R, CSF2RB, CSF3R, CSRNP1, CST3, CST7, CSTA, CTNNBL1, CTSB, CTSF, CTSG, CTTN, CXADR, CXCR3, CXCR4, CYBA, CYBB, CYGB, CYTH4, CYTL1, DAD1, DBI, DCK, DDIT4, DDX39A, DENND10, DEPP1, DEPTOR, DLC1, DMTN, DNTT, DOK2, DTD1, DTWD2, DTX1, DUSP2, DUSP26, DUSP4, EBF1, EEF1A1, EEF2, EGFL7, EIF3E, EIF4A2, EIF4A3, ELANE, EMP3, ENAM, ENO1, EPCAM, EPOR, EPSTI1, EPX, EREG, EXD3, F13A1, FABP5, FAIM, FAM111B, FAM178B, FAM89A, FBXO7, FBXW7, FCER1A, FCER1G, FCGR2A, FCRLA, FECH, FERMT3, FHIT, FHL2, FKBP11, FKBP2, FLT3, FNDC3B, FOS, FOXJ1, FSCN1, FTH1, FTL, FUT7, FXYD5, FXYD7, GABPB1, GALC, GAPDH, GAS2L1, GAS6, GATA1, GATA2, GBP1, GGT5, GIMAP4, GIMAP7, GINS2, GLRX, GLUL, GNG11, GNG7, GP1BA, GP6, GP9, GPR183, GPX1, GSDME, GSN, GSTP1, GYPC, GZMA, GZMB, GZMH, GZMK, GZMM, H1-0, H2BC21, HACD1, HBB, HBD, HBQ1, HCK, HCST, HDAC7, HDC, HEMGN, HERPUD1, HGF, HINT1, HLA-A, HLA-B, HLA-DMB, HLA-DPB1, HLA-DQB1, HLA-DRA, HLA-E, HLF, HMBS, HMGB1, HMGB2, HMGN2, HMHB1, HMSD, HNRNPA2B1, HOPX, HPGD, HPGDS, HPS4, HRK, HSD17B11, HSP90AA1, HSP90B1, HSPA5, HSPB1, HSPD1, HSPE1, HTR1F, HVCN1, HYAL3, ICAM3, ICAM4, ID2, IDH3A, IDS, IFITM3, IFNG, IGFBP2, IGFBP6, IGFBP7, IGLL1, IGLL5, IGSF10, IL18, IL1B, IL2RB, IL2RG, IL32, IL3RA, IL5RA, IL7R, ILK, IRF2BP2, IRF4, IRF7, IRF8, ISG20, ITGA2B, ITGA4, ITGAL, ITGB2, ITGB3, ITGB7, ITM2A, ITM2C, ITPKA, JAML, JCHAIN, JUN, JUND, KALRN, KAZALD1, KBTBD11, KCNAB2, KCNE5, KCNH2, KCNK17, KIF17, KLF1, KLF6, KLRD1, KRT18, LAIR1, LAMP5, LAPTM4A, LAPTM4B, LAPTM5, LAT, LAT2, LCK, LCN2, LCN6, LDHA, LDLRAD4, LEF1, LEPROT, LGALS1, LGALS3, LGMN, LHPP, LILRA4, LILRB4, LIMD2, LIMS1, LKAAEAR1, LMNA, LMNB1, LMO4, LPCAT2, LPXN, LRRC26, LSP1, LST1, LTB, LTBP1, LTC4S, LY6G6F, LY86, LY9, LYST, LYZ, MACROH2A1, MAD2L2, MAP1A, MAP1LC3B, MAP3K8, MAPKAPK2, MAPKAPK3, MARCKSL1, MATK, MBOAT7, MCM7, MDK, MED12L, MED13L, MEF2C, MGST1, MGST3, MINPP1, MKI67, MLLT3, MLXIP, MME, MNDA, MPC2, MPEG1, MPIG6B, MPO, MPST, MS4A1, MS4A2, MS4A3, MS4A4A, MSI2, MSRB3, MT1E, MT1X, MT2A, MTARC1, MYC, MYCT1, MZB1, N4BP3, NAALADL1, NACA, NAP1L1, NASP, NCF1, NECAB1, NEGR1, NEIL1, NET1, NFIA, NFIB, NGFR, NIBAN3, NICOL1, NKG7, NME1, NMU, NOP53, NPDC1, NPR3, NPTX2, NPW, NPY, NREP, NRGN, NRXN2, NSMCE1, NUCB2, NUSAP1, OASL, ODC1, P2RX5, P4HB, PACSIN1, PAG1, PARVB, PAX5, PBX1, PCDH9, PCGF5, PCNA, PDCD4, PDE5A, PDLIM1, PDZD8, PEBP1, PF4, PFDN5, PGAM1, PGAP4, PHGDH, PHPT1, PHTF1, PIM3, PKIG, PKM, PLAC8, PLD1, PLD4, PLEK, PLIN2, PLP2, PLXDC2, PMAIP1, PMP22, PNMT, PNRC1, POU2AF1, PPA1, PPBP, PPIA, PPIF, PPP1R14A, PPP1R18, PRAM1, PRDM1, PRDX1, PRDX2, PRF1, PRG2, PRIM1, PRKAR2B, PRKG2, PROC, PROM1, PROS1, PRSS57, PRTFDC1, PRTN3, PSAT1, PSMA6, PSMB9, PSME1, PSTPIP2, PTGS1, PTMA, PTMS, PTPRS, PYGL, PYHIN1, QRSL1, RAB11FIP1, RAB27B, RAB31, RAB32, RACK1, RAG1, RAG2, RAN, RANBP1, RAP1B, RASGRP3, RBM47, RBPMS, RBPMS2, RCC1, RCSD1, RETN, REXO2, RFC5, RFLNB, RGL4, RGS1, RGS18, RGS2, RHBDD2, RHEX, RNASE2, RNASE3, RNASE6, RNF130, RORA, RRM1, RRM2, RSU1, RUBCNL, RUNX2, RUNX3, S100A10, S100A4, S100A6, S1PR4, SAMD3, SAMHD1, SATB1, SCN3A, SCPEP1, SCT, SDF2L1, SDK2, SEC61B, SEC61G, SEL1L3, SELENBP1, SELENOM, SELL, SELP, SEPTIN9, SERBP1, SERF2, SERPINB1, SERPINB10, SERPINE2, SH2D1A, SH2D4B, SH3BGRL, SH3KBP1, SHD, SIAH2, SIT1, SLBP, SLC14A1, SLC15A4, SLC18A2, SLC40A1, SLC43A2, SMAGP, SMIM1, SMIM10, SMIM14, SMIM24, SMIM3, SMPD3, SNX2, SOCS2, SOX4, SP140, SPARC, SPIB, SPINK2, SPNS3, SPSB1, SPX, SRGN, SRP14, SSR4, ST14, ST6GAL2, STIM2, STK17B, STMN1, STRADB, STXBP5, STXBP6, SVOPL, SYPL1, TAFA2, TAGLN2, TALDO1, TAOK3, TCF4, TCL1A, TENT5A, TESPA1, TFPI, TFR2, TGFB1I1, TGFBI, TIFAB, TIGIT, TIMP1, TIMP3, TLE4, TMEM14C, TMEM243, TMEM258, TMIGD2, TMOD1, TMSB10, TMSB15A, TMSB4X, TNFRSF18, TNFRSF1A, TNFRSF4, TNFSF13B, TNNI2, TOP2B, TP53INP1, TPI1, TPM1, TPM2, TPSAB1, TPSB2, TPT1, TRAF3IP3, TRAT1, TREML1, TRIB2, TSC22D1, TSPAN14, TTC27, TTLL7, TUBA1B, TUBA1C, TUBA4A, TUBB2A, TYMS, TYROBP, UBASH3B, UBE2C, UCP2, UGCG, UMODL1, UROD, VAMP8, VASP, VAT1, VAT1L, VPREB1, VPREB3, VWF, WASF1, WFDC1, XCL1, XCL2, YPEL5, YWHAQ, ZAP70, ZBTB16, ZCCHC7, ZNF385D

Column: NIHMS1510309-supplement-7.xlsx-MarkerFinder-centroids-UID
Caption: committed cell population predictions for SPRING analysis of the associated marker genes (Figure 3A, **Supplementary Table E5**)
Genes (1099): ABCB9, ABHD15, ACRBP, ACSM3, ACTB, ACTG1, ACTN1, ACY3, ADA, ADAM28, ADCY6, ADCYAP1, ADD2, ADGRG1, ADIRF, ADISSP, ADRA2A, AEBP1, AFF3, AGPS, AHSP, AIF1, AK1, AKAP12, AKAP19, AKR1B1, AKR1C1, AKR1C3, ALAS2, ALDH1A1, ALDH1A3, ALDH2, ALOX12, ALOX5AP, ALPL, AMD1, AMHR2, AMPD1, ANGPT1, ANK1, ANKRD28, ANXA2, ANXA3, ANXA5, AOX1, AP1S2, AP2S1, APBB2, APLP2, APMAP, APOBEC3G, APOC1, APOE, APP, AQP10, AREG, ARHGAP24, ARHGAP6, ARMH1, ARPC3, ARPP21, ASAH1, ASF1B, ASIP, ATF7IP2, ATP5IF1, ATP5MC1, ATP5MJ, AURKB, AVP, AXL, AZU1, B2M, BAALC, BACE2, BACH2, BANK1, BATF3, BCAT1, BCL11A, BCL7A, BEND2, BEST3, BEX1, BEX3, BGN, BHLHE41, BID, BIN2, BIRC3, BIRC5, BLK, BLNK, BLOC1S1, BLVRB, BMP3, BMP5, BRSK1, BTF3, C12orf75, C19orf33, C1QA, C1QBP, C1QTNF4, C1R, C1S, C1orf162, C1orf21, C5AR1, C9orf43, CA1, CA2, CADPS2, CALD1, CALHM6, CALM1, CALN1, CALR, CAMK1, CAPG, CAPSL, CARHSP1, CASP3, CAT, CAVIN1, CAVIN2, CAVIN3, CCDC112, CCDC191, CCDC42, CCDC50, CCDC80, CCDC81, CCL23, CCL5, CCT2, CCT6A, CD14, CD160, CD164, CD19, CD1C, CD2, CD200, CD22, CD24, CD247, CD27, CD300E, CD302, CD34, CD37, CD38, CD3D, CD3E, CD3G, CD40, CD52, CD68, CD7, CD72, CD74, CD79A, CD79B, CD83, CD8A, CD8B, CD9, CD99, CDA, CDC25B, CDC42BPA, CDCA7, CDCA7L, CDCA8, CDH1, CDH11, CDH6, CDH7, CDHR3, CDK15, CDK4, CDK6, CDKN1C, CENPF, CENPH, CEP55, CES1, CFAP119, CFAP73, CFL1, CFP, CGA, CHL1, CHPF, CHRDL1, CHST12, CIBAR2, CIMAP1B, CKB, CKS1B, CLC, CLDN10, CLDN5, CLEC10A, CLEC11A, CLEC14A, CLEC1B, CLEC2B, CLEC4A, CLEC4C, CLEC7A, CLIC3, CLMB, CLU, CMBL, CMC1, CMTM5, CMTM7, CMTM8, CNRIP1, COBLL1, COL14A1, COL1A2, COL2A1, COL3A1, COL5A1, COTL1, COX8A, CP, CPA3, CPB1, CPNE5, CPVL, CPXM1, CRELD2, CRHBP, CRMP1, CRYGD, CSF1, CSF1R, CSF2RB, CSF3R, CST3, CST7, CSTA, CSTB, CTHRC1, CTNNBL1, CTSD, CTSE, CTSG, CTSS, CTSV, CTSW, CTSZ, CTTN, CXADR, CXCL12, CXCL16, CXCR4, CYB561A3, CYBA, CYBB, CYGB, CYTL1, DAD1, DBI, DCN, DCTPP1, DDAH2, DDR2, DEK, DEPTOR, DERL3, DLC1, DLK1, DNAAF1, DNAJA4, DNASE1L3, DNPH1, DNTT, DPEP1, DTD1, DTWD2, DTX1, DUSP1, DUSP2, DUSP26, DUT, E2F2, EBF1, EBF3, EBPL, ECM2, EEF1A1, EEF1B2, EEF2, EGFL7, EGR1, EHD2, EIF3E, ELANE, EMCN, EMID1, ENAM, ENHO, ENKUR, ENO1, ENPEP, EPAS1, EPCAM, EPHX1, EPOR, EPX, EREG, ERG, ERGIC1, ESAM, ESM1, EVL, EXD3, EZH2, FABP5, FAIM, FAM111B, FAM178B, FAM89A, FBLN1, FCER1A, FCER1G, FCER2, FCGR2B, FCGR3A, FCGRT, FCN1, FCRL1, FCRL2, FCRL5, FCRL6, FCRLA, FECH, FERMT3, FGFBP2, FGL2, FHIT, FHL2, FKBP11, FKBP1A, FKBP2, FKBP4, FLT3, FLT3LG, FMO2, FMO3, FOS, FPR1, FREM1, FRZB, FSCN1, FSTL1, FTH1, FTL, FYN, GAL, GAPDH, GAR1, GAS6, GATA1, GATA2, GCSAML, GCSH, GFI1B, GGH, GGT5, GINS2, GJA4, GLDC, GLRX5, GMPR, GNAZ, GNG11, GNG7, GNLY, GP1BA, GP9, GPR183, GPRC5D, GPX1, GRN, GRTP1, GSDME, GSN, GSTP1, GUCY1A1, GUCY1B1, GYPA, GYPB, GYPC, GZMA, GZMB, GZMH, GZMK, GZMM, H1-10, H1-2, H2AC6, H2AJ, H2AX, H2AZ1, H2AZ2, H2BC11, H3-3A, H3C10, H4C3, HACD1, HAMP, HBA1, HBA2, HBB, HBD, HBQ1, HCK, HCST, HDC, HEBP1, HELLS, HEMGN, HERPUD1, HES4, HGD, HGF, HINT1, HLA-A, HLA-B, HLA-C, HLA-DMA, HLA-DMB, HLA-DOB, HLA-DPA1, HLA-DPB1, HLA-DQA1, HLA-DQB1, HLA-DRA, HLA-DRB1, HLA-DRB5, HLA-E, HLF, HMBS, HMGA1, HMGA2, HMGB1, HMGB2, HMGB3, HMGN1, HMGN2, HMGN5, HMHB1, HMOX1, HMSD, HNRNPA1, HNRNPA2B1, HNRNPAB, HOPX, HOXA9, HPGD, HPGDS, HPS4, HRK, HSP90AA1, HSP90AB1, HSP90B1, HSPB1, HSPD1, HSPE1, HTR1F, HVCN1, HYAL3, IFI30, IFITM1, IFITM2, IFITM3, IGF1, IGF2, IGFBP2, IGFBP5, IGFBP7, IGLL1, IGLL5, IGSF10, IL2RB, IL2RG, IL32, IL3RA, IL7R, IMPDH2, IQGAP1, IRF2BP2, IRF4, IRF7, IRF8, ISOC2, ISYNA1, ITGA2, ITGA2B, ITGA8, ITGB2, ITGB3, ITM2C, ITPKA, JAK1, JAKMIP1, JAML, JCHAIN, JPT1, JSRP1, JUNB, JUND, KCNE5, KCNH2, KCNK9, KCTD12, KDELR3, KIAA0930, KIF17, KIF22, KLF1, KLF10, KLF4, KLHL14, KLRB1, KLRC1, KLRD1, KLRF1, KLRG1, KRT18, KRT8, LAG3, LAIR1, LAPTM4B, LAPTM5, LAT2, LCK, LCN2, LCN6, LDHA, LDHB, LDLRAD4, LEPR, LEPROTL1, LGALS1, LGALS2, LGALSL, LGMN, LHFPL6, LHPP, LILRA1, LILRA4, LILRA5, LILRB2, LILRB4, LIMS1, LITAF, LMNB1, LMO4, LPCAT3, LPL, LRRC25, LRRC26, LSP1, LST1, LTB, LTBP1, LTBP2, LTC4S, LUM, LY6G6F, LY6G6F-LY6G6D, LY96, LYAR, LYN, LYPD2, LYZ, MACROH2A1, MAD2L1, MAD2L2, MAL, MANF, MAP3K7CL, MAP7, MARCHF1, MARCKSL1, MATK, MBOAT2, MCL1, MCM3, MCM7, MDK, MECOM, MED12L, MEF2C, MEIS1, MEST, METAP2, METTL9, MFAP4, MGP, MGST1, MIF, MINPP1, MKI67, MLXIP, MMD, MME, MMRN1, MNDA, MPC2, MPEG1, MPIG6B, MPO, MPST, MRPL33, MS4A1, MS4A2, MS4A3, MS4A4A, MS4A6A, MS4A7, MSI2, MSRB3, MT-ATP6, MT-CO1, MT-CO2, MT-CO3, MT-ND1, MT-ND3, MT-ND4, MT-ND4L, MT-ND5, MT1E, MT1X, MXD3, MXRA8, MYB, MYC, MYCT1, MYDGF, MYL4, MYL6B, MYL9, MYLK, MYO1F, MZB1, NAA38, NAMPT, NAP1L1, NASP, NCOA4, NCOR2, NCR3, NDRG2, NDUFB1, NECAB1, NEGR1, NEIL1, NET1, NFIA, NFIB, NFKBIA, NIBAN3, NICOL1, NKAIN2, NKG7, NME1, NME4, NMNAT3, NMU, NNMT, NOP53, NOSIP, NOX3, NPC2, NPDC1, NPM1, NPR3, NPTX2, NPW, NPY, NREP, NRGN, NRXN2, NSMCE1, NT5C3A, NT5DC2, NTRK2, NUCB2, NUCKS1, NUCLEOLIN, NUSAP1, OAT, OAZ1, ODC1, OLFM3, OLFML3, P2RX5, P4HA2, PA2G4, PAICS, PAPPA, PARM1, PARP1, PATL2, PAX5, PBX1, PCDH9, PCLAF, PCNA, PCOLCE, PDIA4, PDLIM1, PDZD8, PDZK1IP1, PEBP1, PECAM1, PF4, PF4V1, PFDN5, PFN1, PGAP4, PHGDH, PID1, PIEZO2, PIK3IP1, PIK3R1, PILRA, PIMREG, PKIG, PKM, PLAAT4, PLAC8, PLAC9, PLAUR, PLBD1, PLD4, PLEK, PLP2, PLPP3, PLPP5, PLPPR3, PNMT, PNOC, POU2AF1, PPBP, PPIA, PPIB, PPM1J, PPP1R14A, PPP1R14B, PPP2R5C, PRDX1, PRDX2, PRDX4, PRF1, PRG2, PRKG2, PROC, PROM1, PROS1, PRSS2, PRSS23, PRSS57, PRTFDC1, PRTN3, PSAP, PSMG1, PTCRA, PTGDR, PTGER3, PTMA, PTPN7, PTPRC, PTPRS, PTTG1, PXDN, PYCR1, PYHIN1, QPCT, QRSL1, RAB27B, RAB31, RAB32, RAB38, RAC1, RAC2, RAC3, RACK1, RAD51AP1, RAG1, RAG2, RALGPS2, RAN, RANBP1, RAP1B, RARRES2, RASGRP3, RBMS3, RBP1, RBP7, RBPMS, RBPMS2, RCSD1, RETN, REXO2, RFC5, RFESD, RFLNB, RGS1, RGS18, RHAG, RHOC, RNASE2, RNASE3, RNASE6, RNASEH2B, RNASET2, RNH1, RPL10, RPL10A, RPL11, RPL12, RPL13, RPL13A, RPL15, RPL18, RPL18A, RPL19, RPL21, RPL22L1, RPL23A, RPL26, RPL27, RPL27A, RPL29, RPL3, RPL30, RPL31, RPL32, RPL34, RPL35, RPL35A, RPL36, RPL37A, RPL38, RPL39, RPL4, RPL41, RPL5, RPL7, RPL7A, RPL9, RPLP0, RPLP1, RPLP2, RPS10, RPS11, RPS12, RPS13, RPS14, RPS15, RPS15A, RPS16, RPS18, RPS19, RPS2, RPS20, RPS23, RPS24, RPS25, RPS27, RPS27A, RPS28, RPS29, RPS3, RPS3A, RPS4X, RPS4Y2, RPS6, RPS8, RRM2, RUBCNL, RUFY1, RUNX2, RYR3, S100A10, S100A11, S100A12, S100A4, S100A6, S100A8, S100A9, S1PR5, SAMD3, SAMHD1, SARAF, SAT1, SCN1B, SCN9A, SCNN1B, SCT, SDC1, SEC11C, SEC61B, SELENBP1, SELENOM, SELENOP, SELP, SERBP1, SERF2, SERHL2, SERPINA1, SERPINB1, SERPINB10, SERPINB8, SERPINE2, SERPINF1, SERPING1, SGK1, SH2D1A, SH2D1B, SH2D4B, SH3BGRL3, SHD, SIAH2, SIGLEC10, SIVA1, SLC15A4, SLC18A2, SLC1A6, SLC25A21, SLC25A37, SLC25A39, SLC25A5, SLC27A2, SLC2A3, SLC39A3, SLC39A8, SLC40A1, SLC44A1, SLC45A3, SLC4A1, SLC7A7, SMAD1, SMC4, SMIM1, SMIM10, SMIM24, SMIM3, SMOX, SMPD3, SNCA, SNRNP25, SNRPE, SOCS2, SOCS3, SOX4, SPAG4, SPARC, SPATS2L, SPC25, SPCS1, SPCS2, SPI1, SPIB, SPINK2, SPINK4, SPNS3, SPOCD1, SPON2, SPTA1, SPX, SRGN, SRP14, SRSF3, SSBP2, SSR4, ST6GAL2, STAR, STIM2, STMN1, STXBP2, STXBP6, SUCNR1, SVOPL, SWAP70, SYNGR1, SYTL3, TAFA2, TAGLN2, TBX21, TCEAL9, TCF3, TCF4, TCF7L2, TCL1A, TDRP, TF, TFR2, TGFB1I1, TGFBI, TIFA, TIGIT, TIMP1, TIMP3, TK1, TLCD4, TLR10, TMEM14B, TMEM14C, TMEM156, TMEM243, TMEM258, TMEM40, TMSB10, TMSB15A, TMSB4X, TNC, TNFRSF13B, TNFRSF13C, TNFRSF17, TNFRSF1B, TNFRSF21, TNFSF13B, TNNC2, TOMM7, TOP2A, TOP2B, TPGS2, TPI1, TPM1, TPM2, TPPP3, TPSAB1, TPSB2, TRAF4, TRAPPC3L, TREM1, TREML1, TRH, TRPC6, TSC22D1, TSPAN13, TSPAN17, TSPO, TTC38, TUBA1B, TUBA4A, TUBB, TUBB1, TUBG1, TYMP, TYMS, TYROBP, UBAC1, UBB, UBE2C, UBE2J1, UGCG, UGT3A2, UHRF1, UMODL1, UROD, USP1, VAMP8, VAT1, VAT1L, VCAM1, VCAN, VDAC1, VIM, VMO1, VPREB1, VPREB3, VSIR, VWF, WARS1, WASF1, WFDC1, XBP1, XCL2, YBX1, YWHAQ, ZAP70, ZCCHC7, ZFP36L2, ZNF22, ZNF385D, ZNF521, ZNF703, ZWINT

Column: NIHMS1510309-supplement-7.xlsx-MarkerFinder-centroids-UID_1
Caption: committed cell population predictions for SPRING analysis of the associated marker genes (Figure 3A, **Supplementary Table E5**)
Genes (1089): ABCB9, ABHD15, ACRBP, ACSM3, ACTB, ACTG1, ACTN1, ACY3, ADA, ADAM28, ADCY6, ADCYAP1, ADD2, ADGRG1, ADIRF, ADISSP, ADRA2A, AEBP1, AFF3, AGPS, AHSP, AIF1, AK1, AKAP12, AKAP19, AKR1B1, AKR1C1, AKR1C3, ALAS2, ALDH1A1, ALDH1A3, ALDH2, ALOX12, ALOX5AP, ALPL, AMD1, AMHR2, AMPD1, ANGPT1, ANK1, ANKRD28, ANXA2, ANXA3, ANXA5, AOX1, AP1S2, AP2S1, APBB2, APLP2, APMAP, APOBEC3G, APOC1, APOE, APP, AQP10, AREG, ARHGAP24, ARHGAP6, ARMH1, ARPC3, ARPP21, ASAH1, ASF1B, ASIP, ATF7IP2, ATP5IF1, ATP5MC1, ATP5MJ, AURKB, AVP, AXL, AZU1, B2M, BAALC, BACE2, BACH2, BANK1, BATF3, BCAT1, BCL11A, BCL7A, BEND2, BEST3, BEX1, BEX3, BGN, BHLHE41, BID, BIN2, BIRC3, BIRC5, BLK, BLNK, BLOC1S1, BLVRB, BMP3, BMP5, BRSK1, BTF3, C12orf75, C19orf33, C1QA, C1QBP, C1QTNF4, C1R, C1S, C1orf162, C1orf21, C5AR1, C9orf43, CA1, CA2, CADPS2, CALD1, CALHM6, CALM1, CALN1, CALR, CAMK1, CAPG, CAPSL, CARHSP1, CASP3, CAT, CAVIN1, CAVIN2, CAVIN3, CCDC112, CCDC191, CCDC42, CCDC50, CCDC80, CCDC81, CCL23, CCL5, CCT2, CCT6A, CD14, CD160, CD164, CD19, CD1C, CD2, CD200, CD22, CD24, CD247, CD27, CD300E, CD302, CD34, CD37, CD38, CD3D, CD3E, CD3G, CD40, CD52, CD68, CD7, CD72, CD74, CD79A, CD79B, CD83, CD8A, CD8B, CD9, CD99, CDA, CDC25B, CDC42BPA, CDCA7, CDCA7L, CDCA8, CDH1, CDH11, CDH6, CDH7, CDHR3, CDK15, CDK4, CDK6, CDKN1C, CENPF, CENPH, CEP55, CES1, CFAP119, CFAP73, CFL1, CFP, CGA, CHL1, CHPF, CHRDL1, CHST12, CIBAR2, CIMAP1B, CKB, CKS1B, CLC, CLDN10, CLDN5, CLEC10A, CLEC11A, CLEC14A, CLEC1B, CLEC2B, CLEC4A, CLEC4C, CLEC7A, CLIC3, CLMB, CLU, CMBL, CMC1, CMTM5, CMTM7, CMTM8, CNRIP1, COBLL1, COL14A1, COL1A2, COL2A1, COL3A1, COL5A1, COTL1, COX8A, CP, CPA3, CPB1, CPNE5, CPVL, CPXM1, CRELD2, CRHBP, CRMP1, CRYGD, CSF1, CSF1R, CSF2RB, CSF3R, CST3, CST7, CSTA, CSTB, CTHRC1, CTNNBL1, CTSD, CTSE, CTSG, CTSS, CTSV, CTSW, CTSZ, CTTN, CXADR, CXCL12, CXCL16, CXCR4, CYB561A3, CYBA, CYBB, CYGB, CYTL1, DAD1, DBI, DCN, DCTPP1, DDAH2, DDR2, DEK, DEPTOR, DERL3, DLC1, DLK1, DNAAF1, DNAJA4, DNASE1L3, DNPH1, DNTT, DPEP1, DTD1, DTWD2, DTX1, DUSP1, DUSP2, DUSP26, DUT, E2F2, EBF1, EBF3, EBPL, ECM2, EEF1A1, EEF1B2, EEF2, EGFL7, EGR1, EHD2, EIF3E, ELANE, EMCN, EMID1, ENAM, ENHO, ENKUR, ENO1, ENPEP, EPAS1, EPCAM, EPHX1, EPOR, EPX, EREG, ERG, ERGIC1, ESAM, ESM1, EVL, EXD3, EZH2, FABP5, FAIM, FAM111B, FAM178B, FAM89A, FBLN1, FCER1A, FCER1G, FCER2, FCGR2B, FCGR3A, FCGRT, FCN1, FCRL1, FCRL2, FCRL5, FCRL6, FCRLA, FECH, FERMT3, FGFBP2, FGL2, FHIT, FHL2, FKBP11, FKBP1A, FKBP2, FKBP4, FLT3, FLT3LG, FMO2, FMO3, FOS, FPR1, FREM1, FRZB, FSCN1, FSTL1, FTH1, FTL, FYN, GAL, GAPDH, GAR1, GAS6, GATA1, GATA2, GCSAML, GCSH, GFI1B, GGH, GGT5, GINS2, GJA4, GLDC, GLRX5, GMPR, GNAZ, GNG11, GNG7, GNLY, GP1BA, GP9, GPR183, GPRC5D, GPX1, GRN, GRTP1, GSDME, GSN, GSTP1, GUCY1A1, GUCY1B1, GYPA, GYPB, GYPC, GZMA, GZMB, GZMH, GZMK, GZMM, H1-10, H1-2, H2AC6, H2AJ, H2AX, H2AZ1, H2AZ2, H2BC11, H3-3A, H3C10, H4C3, HACD1, HAMP, HBA1, HBA2, HBB, HBD, HBQ1, HCK, HCST, HDC, HEBP1, HELLS, HEMGN, HERPUD1, HES4, HGD, HGF, HINT1, HLA-A, HLA-B, HLA-C, HLA-DMA, HLA-DMB, HLA-DOB, HLA-DPA1, HLA-DPB1, HLA-DQA1, HLA-DQB1, HLA-DRA, HLA-DRB1, HLA-DRB5, HLA-E, HLF, HMBS, HMGA1, HMGA2, HMGB1, HMGB2, HMGB3, HMGN1, HMGN2, HMGN5, HMHB1, HMOX1, HMSD, HNRNPA1, HNRNPA2B1, HNRNPAB, HOPX, HOXA9, HPGD, HPGDS, HPS4, HRK, HSP90AA1, HSP90AB1, HSP90B1, HSPB1, HSPD1, HSPE1, HTR1F, HVCN1, HYAL3, IFI30, IFITM1, IFITM2, IFITM3, IGF1, IGF2, IGFBP2, IGFBP5, IGFBP7, IGLL1, IGLL5, IGSF10, IL2RB, IL2RG, IL32, IL3RA, IL7R, IMPDH2, IQGAP1, IRF2BP2, IRF4, IRF7, IRF8, ISOC2, ISYNA1, ITGA2, ITGA2B, ITGA8, ITGB2, ITGB3, ITM2C, ITPKA, JAK1, JAKMIP1, JAML, JCHAIN, JPT1, JSRP1, JUNB, JUND, KCNE5, KCNH2, KCNK9, KCTD12, KDELR3, KIAA0930, KIF17, KIF22, KLF1, KLF10, KLF4, KLHL14, KLRB1, KLRC1, KLRD1, KLRF1, KLRG1, KRT18, KRT8, LAG3, LAIR1, LAPTM4B, LAPTM5, LAT2, LCK, LCN2, LCN6, LDHA, LDHB, LDLRAD4, LEPR, LEPROTL1, LGALS1, LGALS2, LGALSL, LGMN, LHFPL6, LHPP, LILRA1, LILRA4, LILRA5, LILRB2, LILRB4, LIMS1, LITAF, LMNB1, LMO4, LPCAT3, LPL, LRRC25, LRRC26, LSP1, LST1, LTB, LTBP1, LTBP2, LTC4S, LUM, LY6G6F, LY6G6F-LY6G6D, LY96, LYAR, LYN, LYPD2, LYZ, MACROH2A1, MAD2L1, MAD2L2, MAL, MANF, MAP3K7CL, MAP7, MARCHF1, MARCKSL1, MATK, MBOAT2, MCL1, MCM3, MCM7, MDK, MECOM, MED12L, MEF2C, MEIS1, MEST, METAP2, METTL9, MFAP4, MGP, MGST1, MIF, MINPP1, MKI67, MLXIP, MMD, MME, MMRN1, MNDA, MPC2, MPEG1, MPIG6B, MPO, MPST, MRPL33, MS4A1, MS4A2, MS4A3, MS4A4A, MS4A6A, MS4A7, MSI2, MSRB3, MT1E, MT1X, MXD3, MXRA8, MYB, MYC, MYCT1, MYDGF, MYL4, MYL6B, MYL9, MYLK, MYO1F, MZB1, NAA38, NAMPT, NAP1L1, NASP, NCOA4, NCR3, NDRG2, NDUFB1, NECAB1, NEGR1, NEIL1, NET1, NFIA, NFIB, NFKBIA, NIBAN3, NICOL1, NKAIN2, NKG7, NME1, NME4, NMNAT3, NMU, NNMT, NOP53, NOSIP, NOX3, NPC2, NPDC1, NPM1, NPR3, NPTX2, NPW, NPY, NREP, NRGN, NRXN2, NSMCE1, NT5C3A, NT5DC2, NTRK2, NUCB2, NUCKS1, NUCLEOLIN, NUSAP1, OAT, OAZ1, ODC1, OLFM3, OLFML3, P2RX5, P4HA2, PA2G4, PAICS, PAPPA, PARM1, PARP1, PATL2, PAX5, PBX1, PCDH9, PCLAF, PCNA, PCOLCE, PDIA4, PDLIM1, PDZD8, PDZK1IP1, PEBP1, PECAM1, PF4, PF4V1, PFDN5, PFN1, PGAP4, PHGDH, PID1, PIEZO2, PIK3IP1, PIK3R1, PILRA, PIMREG, PKIG, PKM, PLAAT4, PLAC8, PLAC9, PLAUR, PLBD1, PLD4, PLEK, PLP2, PLPP3, PLPP5, PLPPR3, PNMT, PNOC, POU2AF1, PPBP, PPIA, PPIB, PPM1J, PPP1R14A, PPP1R14B, PPP2R5C, PRDX1, PRDX2, PRDX4, PRF1, PRG2, PRKG2, PROC, PROM1, PROS1, PRSS2, PRSS23, PRSS57, PRTFDC1, PRTN3, PSAP, PSMG1, PTCRA, PTGDR, PTGER3, PTMA, PTPN7, PTPRC, PTPRS, PTTG1, PXDN, PYCR1, PYHIN1, QPCT, QRSL1, RAB27B, RAB31, RAB32, RAB38, RAC1, RAC2, RAC3, RACK1, RAD51AP1, RAG1, RAG2, RALGPS2, RAN, RANBP1, RAP1B, RARRES2, RASGRP3, RBMS3, RBP1, RBP7, RBPMS, RBPMS2, RCSD1, RETN, REXO2, RFC5, RFESD, RFLNB, RGS1, RGS18, RHAG, RHOC, RNASE2, RNASE3, RNASE6, RNASEH2B, RNASET2, RNH1, RPL10, RPL10A, RPL11, RPL12, RPL13, RPL13A, RPL15, RPL18, RPL18A, RPL19, RPL21, RPL22L1, RPL23A, RPL26, RPL27, RPL27A, RPL29, RPL3, RPL30, RPL31, RPL32, RPL34, RPL35, RPL35A, RPL36, RPL37A, RPL38, RPL39, RPL4, RPL41, RPL5, RPL7, RPL7A, RPL9, RPLP0, RPLP1, RPLP2, RPS10, RPS11, RPS12, RPS13, RPS14, RPS15, RPS15A, RPS16, RPS18, RPS19, RPS2, RPS20, RPS23, RPS24, RPS25, RPS27, RPS27A, RPS28, RPS29, RPS3, RPS3A, RPS4X, RPS4Y2, RPS6, RPS8, RRM2, RUBCNL, RUFY1, RUNX2, RYR3, S100A10, S100A11, S100A12, S100A4, S100A6, S100A8, S100A9, S1PR5, SAMD3, SAMHD1, SARAF, SAT1, SCN1B, SCN9A, SCNN1B, SCT, SDC1, SEC11C, SEC61B, SELENBP1, SELENOM, SELENOP, SELP, SERBP1, SERF2, SERHL2, SERPINA1, SERPINB1, SERPINB10, SERPINB8, SERPINE2, SERPINF1, SERPING1, SGK1, SH2D1A, SH2D1B, SH2D4B, SH3BGRL3, SHD, SIAH2, SIGLEC10, SIVA1, SLC15A4, SLC18A2, SLC1A6, SLC25A21, SLC25A37, SLC25A39, SLC25A5, SLC27A2, SLC2A3, SLC39A3, SLC39A8, SLC40A1, SLC44A1, SLC45A3, SLC4A1, SLC7A7, SMAD1, SMC4, SMIM1, SMIM10, SMIM24, SMIM3, SMOX, SMPD3, SNCA, SNRNP25, SNRPE, SOCS2, SOCS3, SOX4, SPAG4, SPARC, SPATS2L, SPC25, SPCS1, SPCS2, SPI1, SPIB, SPINK2, SPINK4, SPNS3, SPOCD1, SPON2, SPTA1, SPX, SRGN, SRP14, SRSF3, SSBP2, SSR4, ST6GAL2, STAR, STIM2, STMN1, STXBP2, STXBP6, SUCNR1, SVOPL, SWAP70, SYNGR1, SYTL3, TAFA2, TAGLN2, TBX21, TCEAL9, TCF3, TCF4, TCF7L2, TCL1A, TDRP, TF, TFR2, TGFB1I1, TGFBI, TIFA, TIGIT, TIMP1, TIMP3, TK1, TLCD4, TLR10, TMEM14B, TMEM14C, TMEM156, TMEM243, TMEM258, TMEM40, TMSB10, TMSB15A, TMSB4X, TNC, TNFRSF13B, TNFRSF13C, TNFRSF17, TNFRSF1B, TNFRSF21, TNFSF13B, TNNC2, TOMM7, TOP2A, TOP2B, TPGS2, TPI1, TPM1, TPM2, TPPP3, TPSAB1, TPSB2, TRAF4, TRAPPC3L, TREM1, TREML1, TRH, TRPC6, TSC22D1, TSPAN13, TSPAN17, TSPO, TTC38, TUBA1B, TUBA4A, TUBB, TUBB1, TUBG1, TYMP, TYMS, TYROBP, UBAC1, UBB, UBE2C, UBE2J1, UGCG, UGT3A2, UHRF1, UMODL1, UROD, USP1, VAMP8, VAT1, VAT1L, VCAM1, VCAN, VDAC1, VIM, VMO1, VPREB1, VPREB3, VSIR, VWF, WARS1, WASF1, WFDC1, XBP1, XCL2, YBX1, YWHAQ, ZAP70, ZCCHC7, ZFP36L2, ZNF22, ZNF385D, ZNF521, ZNF703, ZWINT
